Paper: PMC7096898
Gene lists read by software from the paper's tables and supplementary files (Rummagene). Names were converted to human gene symbols, whatever the organism studied; row order is not kept.

Column: 41594_2020_385_MOESM5_ESM.xlsx-Counts_RBPs_human-Unnamed_5; 41594_2020_385_MOESM5_ESM.xlsx-Counts_RBPs_human-Unnamed_11
Caption: of RBP-encoding genes that generate Split-ORFs include several SR proteins (SRSF5, SRSF6, SRSF9 and SRSF**10**)  Ribo-Seq read counts in unique NMD exons of RBPs (human and mouse)
Genes (19): AKAP8L, BCLAF1, DDX3X, DIS3L2, HNRNPL, MBNL2, NOL8, NOVA1, PRPF39, RBM6, SNRNP70, SNRPB, SRSF10, SRSF5, SRSF6, SRSF7, TIA1, TIAL1, U2AF1L4

Column: 41594_2020_385_MOESM3_ESM.xlsx-RBPs_human-Supplemental_Table_7_Human_NMD_targets_of_RNA-binding_proteins_with_encoded_Split-ORFs
Caption: to search within annotated NMD transcripts from mouse and human genes (Extended Data Fig. **7**)  Human NMD targets of RBPs with encoded Split-ORFs
Genes (273): ADAR, AGO3, AKAP1, ALDH7A1, ALG13, ALKBH8, ANK3, ANXA2, APOBEC3B, AQR, ATXN2, ATXN2L, BCLAF1, BDP1, BOLL, BRD2, BUD23, BZW2, C12orf43, C19orf47, CACTIN, CARS1, CCAR1, CCDC120, CCDC137, CCT2, CD44, CDK11B, CIRBP, CLASP2, CLK3, CNOT1, COL14A1, COPG1, CPEB1, CPSF6, CRNKL1, CS, CSNK1E, CSTF1, CWC25, DARS2, DAZAP2, DBF4, DDX10, DDX11, DDX19A, DDX39A, DDX3X, DDX42, DDX46, DDX49, DDX50, DDX55, DDX56, DHX30, DHX33, DHX35, DHX57, DIS3, DIS3L2, DNAJC21, DZIP3, EDC3, EEF1D, EIF2A, EIF2B3, EIF2B4, EIF2B5, EIF3F, EIF3M, EIF4A1, EIF4A2, EIF4G1, EIF6, ELAPOR1, ENO1, ERI2, ESRP2, EXD3, EXOG, FAM133B, FARSA, FLNA, FNDC3A, FUS, G3BP1, GAS2, GATB, GEMIN2, GFM1, GLI2, GPATCH8, GRSF1, GSTP1, HARS1, HARS2, HEATR6, HELZ, HNRNPA2B1, HNRNPC, HNRNPD, HNRNPDL, HNRNPH1, HNRNPL, HNRNPLL, HNRNPM, HNRNPU, IKZF2, ILF3, KARS1, LARP7, LAS1L, LASP1, LIMA1, LUC7L, LUC7L3, MAGOHB, MARF1, MARS1, MAZ, MBNL2, MELK, METTL16, METTL8, MKRN1, MOV10L1, MRPL10, MRPL21, MRPL48, MRPL9, MRPS22, MRRF, MTFMT, MTO1, MTRF1, NDRG2, NLRP11, NOL8, NOLC1, NOVA1, NSFL1C, NSUN4, NUP42, PABPC1, PAIP1, PCBP4, PDCD6IP, PDLIM5, PELP1, PHF3, PIWIL4, PMS1, POLDIP3, POLR1B, POLR1E, POLR2E, POLR2M, POLR3D, POLR3H, PPIA, PPIE, PRPF39, PTBP1, PTCD2, PUM1, PUS7, QARS1, QKI, QTRT1, RAVER2, RBM25, RBM33, RBM38, RBM39, RBM47, RBM6, RBM7, RBMS2, RBMX, RBMY1A1, RBMY1D, RBMY1E, RC3H2, REXO2, REXO5, RNASEH2B, RNASEK, RNASET2, RNF10, RNH1, RPAP1, RPF2, RPGR, RPL18, RPL21, RPL29, RPL30, RPL37A, RPL8, RPS14, RPS3, RPUSD1, RSRC2, RTEL1, RWDD4, SAP30BP, SARNP, SART3, SBDS, SF1, SFSWAP, SKIC2, SLTM, SNRNP70, SNRPB, SON, SPATS2, SRP19, SRP68, SRSF1, SRSF10, SRSF5, SRSF6, SRSF7, SRSF9, STAU2, STIP1, STRBP, STXBP1, SUGP1, SUGP2, SYNE2, TAF1C, TARBP2, TARDBP, TARS1, TARS2, TARS3, TDRD3, TDRKH, TEFM, TES, THOC1, THOC2, THOC5, TIA1, TIAL1, TOP3B, TRDMT1, TRIT1, TRMT10B, TRMT11, TRMU, TSEN15, U2AF1L4, U2SURP, UBAP2, USP10, WDR6, WDR75, XPO1, XRN1, ZFAND2B, ZKSCAN5, ZNF276, ZNF280D, ZNF589, ZNF655, ZNF687, ZNF74, ZNF76, ZNF821

Column: 41594_2020_385_MOESM3_ESM.xlsx-RBPs_human-Unnamed_16
Caption: to search within annotated NMD transcripts from mouse and human genes (Extended Data Fig. **7**)  Human NMD targets of RBPs with encoded Split-ORFs
Genes (274): ADAR, AGO3, AKAP1, ALDH7A1, ALG13, ALKBH8, ANK3, ANXA2, APOBEC3B, AQR, ATXN2, ATXN2L, BCLAF1, BDP1, BOLL, BRD2, BUD23, BZW2, C12orf43, C19orf47, CACTIN, CARS1, CCAR1, CCDC120, CCDC137, CCT2, CD44, CDK11B, CIRBP, CLASP2, CLK3, CNOT1, COL14A1, COPG1, CPEB1, CPSF6, CRNKL1, CS, CSNK1E, CSTF1, CWC25, DARS2, DAZAP2, DCP1B, DDX10, DDX11, DDX19A, DDX39A, DDX39B, DDX3X, DDX42, DDX46, DDX49, DDX50, DDX55, DDX56, DHX30, DHX33, DHX35, DHX57, DIS3, DIS3L2, DNAJC21, DZIP3, EDC3, EEF1D, EIF2A, EIF2B3, EIF2B4, EIF2B5, EIF3F, EIF3M, EIF4A1, EIF4A2, EIF4G1, EIF6, ELAPOR1, ENO1, ERI2, ESRP2, EXD3, EXOG, FAM133B, FARSA, FBL, FLNA, FNDC3A, FUS, G3BP1, GAS2, GATB, GEMIN2, GFM1, GLI2, GPATCH8, GRSF1, GSTP1, HARS1, HARS2, HEATR6, HELZ, HNRNPA2B1, HNRNPC, HNRNPD, HNRNPDL, HNRNPH1, HNRNPL, HNRNPLL, HNRNPM, HNRNPU, ILF3, IPO4, KARS1, LARP7, LAS1L, LASP1, LIMA1, LUC7L, LUC7L3, MAGOHB, MARF1, MAZ, MBNL2, MELK, METTL16, METTL8, MKRN1, MOV10L1, MRPL10, MRPL21, MRPL48, MRPL9, MRPS22, MRRF, MTFMT, MTO1, MTRF1, NDRG2, NLRP11, NOL8, NOLC1, NOVA1, NSFL1C, NSUN4, NUP42, PABPC1, PAIP1, PCBP4, PDCD6IP, PDLIM5, PELP1, PHF3, PIWIL4, PMS1, POLDIP3, POLR1B, POLR1E, POLR2E, POLR2M, POLR3D, POLR3H, PPIA, PPIE, PRPF39, PTBP1, PTCD2, PUM1, PUS7, QKI, QTRT1, RAVER2, RBCK1, RBM25, RBM33, RBM38, RBM39, RBM47, RBM6, RBM7, RBMS2, RBMX, RBMY1A1, RBMY1D, RBMY1E, RC3H2, REXO2, REXO5, RNASEH2B, RNASEK, RNASET2, RNF10, RNH1, RPAP1, RPF2, RPGR, RPL18, RPL21, RPL29, RPL30, RPL37A, RPL8, RPS14, RPS3, RPUSD1, RSRC2, RTEL1, RWDD4, SAP30BP, SARNP, SART3, SBDS, SF1, SFSWAP, SKIC2, SLTM, SNRNP70, SNRPB, SON, SPATS2, SRP19, SRP68, SRSF1, SRSF10, SRSF5, SRSF6, SRSF7, SRSF9, STAU2, STIP1, STRBP, STXBP1, SUGP1, SUGP2, SYNE2, TAF1C, TARBP2, TARDBP, TARS1, TARS2, TARS3, TDRD3, TDRKH, TEFM, TES, THOC1, THOC2, THOC5, TIA1, TIAL1, TOP3B, TRDMT1, TRIT1, TRMT10B, TRMT11, TRMU, TSEN15, U2AF1L4, U2SURP, UBAP2, UNKL, USP10, WDR6, WDR75, WIZ, XPO1, XRN1, ZC3H11A, ZC3H15, ZC3H7A, ZC3HC1, ZNF326, ZNF346, ZNF385A, ZNF76
